Source: Rummagene, which extracts columns of genes from supplementary tables. Genes are given as human symbols even where the study used another organism, and not in the table's order.

Genes (6): CD34 ITGB1 NT5E PECAM1 PTPRC THY1
Column: v1.xml-Table_1-Antibody

Paper: PMC6941436
